Paper: PMC11362596
Source: Rummagene, which extracts columns of genes from supplementary tables. Genes are given as human symbols even where the study used another organism, and not in the table's order.

Column: 41598_2024_Article_70922.nxml-Table_3-Locus
Genes (9): ZNF774, CPSF3, IAH1, IDH2, CIB1, ITGB1BP1, CHRM5, ASAP2, GOLGA8A
